Source: Rummagene, which extracts columns of genes from supplementary tables. Genes are given as human symbols even where the study used another organism, and not in the table's order.

Genes (13): ALB, AMBP, CCL3, CD3D, CD53, FABP1, FABP5, FGG, MRPS26, NR2F6, RPL21, SERPINA1, VTN
Column: pone.0131688.s013.docx-0-Gene_Symbol
Caption: list of genes and their relationship with all studied clinical variables is found in **S11 Table**  Relations between gene expression and clinical variable in FHS.(DOCX)  Click here for additional data file

Paper: PMC4493099
